Paper: PMC11740371
Source: Rummagene, which extracts columns of genes from supplementary tables. Genes are given as human symbols even where the study used another organism, and not in the table's order.

Column: ao4c08242.nxml-Table_4-atom_number
Genes (6): HSPB8 C2 PLAC8 C12orf57 C4A HMX1
